Paper: PMC7415121
Gene lists read by software from the paper's tables and supplementary files (Rummagene). Names were converted to human gene symbols, whatever the organism studied; row order is not kept.

Column: ECAM2020-2658795.nxml--Gene_name
Caption: reverse-transcribed into cDNA using the extracted RNA sample as a template. As shown in **Table 1**  The mRNA sequences of the 15 core targets obtained from the NCBI databaseMAPK8JUNPTGS2CASP3VEGFAMMP9AKT1TNFFOSIL-1βIL-2ICAM1HMOX1FN1MMP2
Genes (15): FOS, MMP2, TNF, FN1, IL2, ICAM1, IL1B, AKT1, PTGS2, JUN, VEGFA, MMP9, MAPK8, CASP3, HMOX1
